Paper: PMC13533388
Gene lists read by software from the paper's tables and supplementary files (Rummagene). Names were converted to human gene symbols, whatever the organism studied; row order is not kept.

Column: pgen.1012278.s019.xlsx-S9_Table-S9_Table_Primers_used_for_qPCR_amplification_of_METTL3_14_targets
Genes (15): ATAD5 EIF3A HPS6 MOGS PFKM PLEC PLEKHM2 PRG4 PRPF8 SF1 SHCBP1 SOX13 SPTBN1 TBC1D8 TTI1
